Source: Rummagene, which extracts columns of genes from supplementary tables. Genes are given as human symbols even where the study used another organism, and not in the table's order.

Genes (44): CDK11A VMO1 MLNR PPP1R27 PRR22 VWA2 ASB9 RHOXF2 TLX2 LBX2 MXRA8 TSSK6 TUBB4B ANAPC2 KRTAP10-10 HOXD9 ARPC5 TCL1A OTOR HOXB9 KRTAP10-1 GDF2 HSPA12B KRT77 MIA2 TACSTD2 XG VENTX LYRM2 KRT82 ZXDB G6PC1 STAC3 HIC1 MEMO1 OR1B1 MEOX1 SIX4 PLIN5 PHLDA2 ZNF101 TMEM45B HAND2 ICAM4
Column: NIHMS742086-supplement-6.docx-0-Gene_Symbol
Caption: We next performed co-expression analysis on FTO 12, 13 (S5 and **S6 Tables**)  S6 TableList of the top 100 genes with expression patterns that are negatively correlated with FTO expression

Genes (45): TBX3 TIGD3 RBMXL2 NEU2 INSRR OR11H6 QRFP PPP1R3A AHCTF1 KMT5A SLC44A4 TBX4 PRSS21 CLEC3B FOXR1 ZG16B ADCY10 EVC PTGDR2 LTA HOXC9 GJB7 CLDN14 CEACAM6 DOK7 AMBP NOD1 OR10H3 RIPK3 DPH5 APOBEC1 PRG3 GARIN3 CCL26 FASLG RPL13 TNFRSF10A DHH RNASE9 HCAR2 CASP10 MYBPC3 ATAD3A OR52R1 OR10Z1
Column: NIHMS742086-supplement-6.docx-0-Gene_Symbol_1
Caption: We next performed co-expression analysis on FTO 12, 13 (S5 and **S6 Tables**)  S6 TableList of the top 100 genes with expression patterns that are negatively correlated with FTO expression

Genes (48): CAMTA1 RNFT2 CS CLCN6 TOX4 PPME1 OS9 SLC35B4 FXR2 MECP2 AKAP1 GORASP2 GBF1 USP30 VPS39 MRFAP1L1 AREL1 UBAP2L HARS1 TCAF1 UBE4A ASB8 USP11 SEL1L FRMD5 TSPYL5 GDI1 ZFYVE1 TNPO2 GATAD2B TM9SF4 SLC35E1 UBE2Z ZMYM3 RABIF CCDC6 EIF4ENIF1 SUPT5H MEGF9 UBE2Q1 RAB14 XPO6 BLOC1S2 FTO CBX5 F8A1 DCTN5 OGFOD1
Column: NIHMS742086-supplement-5.docx-0-Gene_Symbol
Caption: We next performed co-expression analysis on FTO 12, 13 (**S5**)  S5 TableList of the top 100 genes with expression patterns that are positively correlated with FTO expression

Genes (49): LDOC1 GSK3A NKIRAS1 CLCN4 BRCC3 UBE3B ZBTB45 SMCR8 GLYR1 ADAR SMG7 ARCN1 SUPT6H DDX24 GGA3 ASB6 TRIM2 DPAGT1 EXOSC6 KIF3C COPG1 CLINT1 CHAMP1 ANKRD17 HUWE1 ZNF592 BTRC TULP4 PRDM4 MSL2 FBXO28 TERF2IP CD200 FBXO3 N4BP1 TMEM127 SLC71A1 GALC CBLL1 RAB2B MTMR2 PDPK1 QRICH1 B4GALT3 ATG13 INA PSMF1 TEX261 SYNRG
Column: NIHMS742086-supplement-5.docx-0-Gene_Symbol_1
Caption: We next performed co-expression analysis on FTO 12, 13 (**S5**)  S5 TableList of the top 100 genes with expression patterns that are positively correlated with FTO expression

Paper: PMC4880488
